Source: Rummagene, which extracts columns of genes from supplementary tables. Genes are given as human symbols even where the study used another organism, and not in the table's order.

Genes (11): DHRS9, DUSP2, EPHB2, GIMAP4, GPLD1, IFI30, IL17RA, IRF8, MSN, S100B, TNFRSF10A
Column: Table_2.xlsx-Table_S1-Unnamed_129

Genes (13): CHST15, DKK1, EPOR, FASLG, GIMAP2, IL17RB, MGME1, MT1F, PROCR, S100A9, SRM, TNFRSF17, TNIK
Column: Table_2.xlsx-Table_S1-Unnamed_130

Genes (14): ADRM1, CYB561A3, DEFB4B, EBI3, EVC, FAS, GFI1, IL17RC, LPAR2, MKRN1, MT3, RAB3B, S100A8, TMT1A
Column: Table_2.xlsx-Table_S1-Unnamed_131

Genes (14): ADK, BPIFB4, ECPAS, EDN1, EVI2B, GBP2, GZMB, IL17RD, IL32, KCTD1, MEF2C, MTHFD1, NLN, S100A11
Column: Table_2.xlsx-Table_S1-Unnamed_132

Genes (14): APBB1, CD1B, CORO2B, EDN2, F13B, GBP1, IFNAR1, IL17RE, MARCKS, MT1F, MVD, PRF1, RUNX3, TRPC4AP
Column: Table_2.xlsx-Table_S1-Unnamed_133

Genes (13): ARL4C, AZU1, CASP3, CD209, CD86, EDN3, GATA3, IL18R1, MXI1, PTK2B, RUBCNL, TIGD3, TNFRSF12A
Column: Table_2.xlsx-Table_S1-Unnamed_134

Genes (13): BID, EGF, FAU, GALT, ID2, IL18RAP, MAP3K8, MYBL1, RPS2, RTN3, TPI1, UBXN1, WDR83OS
Column: Table_2.xlsx-Table_S1-Unnamed_135

Genes (11): EPGN, ERAP1, FCER1G, GABARAPL1, HAS2, IL1R1, LYN, LYZ, MYBL2, RRM2, STX7
Column: Table_2.xlsx-Table_S1-Unnamed_136

Genes (12): APOO, CD1D, CREB5, EPO, FCGRT, FYN, IL1R2, LY86, MYCBP, RPS6KA1, TAPBPL, TNFRSF25
Column: Table_2.xlsx-Table_S1-Unnamed_137

Genes (12): EREG, FBXO41, FCN1, FYB1, HLA-DPA1, HOXB2, IL1RAP, IRAG2, KIR2DL5A, MYL6, RNH1, RPS6KA5
Column: Table_2.xlsx-Table_S1-Unnamed_138

Genes (12): CD2, ERAP2, ESM1, FGR, FLT3LG, IL33R, KLHL14, LGALS3BP, LHFPL2, MRPL37, NCOA3, RNF149
Column: Table_2.xlsx-Table_S1-Unnamed_139

Genes (12): ADA, FAM3B, FHIT, FHL2, GSTCD, IL36R, LGALS9, NLN, RALGAPB, RNF144B, TMCC3, ULBP3
Column: Table_2.xlsx-Table_S1-Unnamed_140

Genes (12): DIRAS3, FAM3C, FBLN5, FOXO1, HLA-DQB1, IL20RA, JAKMIP1, LARGE2, NME1, RNF135, SDC1, ULBP2
Column: Table_2.xlsx-Table_S1-Unnamed_141

Genes (11): CSF2RB, EEIG1, FAM3D, FLI1, IL20RB, KYNU, MGAT4A, NUDT1, RNF130, ULBP1, WDR54
Column: Table_2.xlsx-Table_S1-Unnamed_142

Genes (13): DNAJC8, DUSP2, EEIG1, FASLG, FLT3LG, IL21R, KIR3DL3, KLHL14, NUP107, RCSD1, RNF13, RNF138, S100G
Column: Table_2.xlsx-Table_S1-Unnamed_143

Genes (12): DUSP16, FGF1, FOLR2, IL22RA1, KLF1, NUTF2, OXCT1, PSEN2, RAET1E, RMDN1, RMND5B, RNASE6
Column: Table_2.xlsx-Table_S1-Unnamed_144

Genes (12): CTSC, DPP4, ENO1, FGF10, FPR1, IL22RA2, KDM4B, MZB1, OSBPL8, RAET1L, RNASE1, WWP1
Column: Table_2.xlsx-Table_S1-Unnamed_145

Genes (12): DOCK9, FGF11, FUCA1, HRK, IL23R, IQSEC1, KAZN, MAP3K8, PA2G4, RHOG, TARP, UBR1
Column: Table_2.xlsx-Table_S1-Unnamed_146

Genes (12): DNASE1L3, FGF12, FUT4, IL27RA, JUP, NPTXR, PAICS, PRC1, RAET1G, RHOA, TMEM130, TNFRSF18
Column: Table_2.xlsx-Table_S1-Unnamed_147

Genes (12): DNAJC17, FGF13, FYN, IFNLR1, IL1R2, IL4R, JCHAIN, PBXIP1, PDIA2, RGS10, SNX17, TESPA1
Column: Table_2.xlsx-Table_S1-Unnamed_148

Genes (12): ANXA5, DNAJB1, FGF14, G6PC1, IL2RA, JADE3, KRR1, LDHB, MTPN, PCSK7, RETREG1, TCHHL1
Column: Table_2.xlsx-Table_S1-Unnamed_149

Genes (13): CTSW, DRAM2, EMC3, FGF16, GBP1, IL2RB, ITPR1, LOC105379528, PDAP1, PXN, REN, TAGLN, TINAGL1
Column: Table_2.xlsx-Table_S1-Unnamed_150

Genes (12): COA5, ERRFI1, FBLN5, FGF17, GBP2, IFNGR1, IL2RG, ITGB1, PA2G4, PDK2, RELL1, TEAD2
Column: Table_2.xlsx-Table_S1-Unnamed_151

Genes (12): CISH, CITED2, FGF18, GFI1, IL31RA, IRF8, MTSS1, PFKP, RCBTB2, RUVBL1, SLC22A17, TNFAIP3
Column: Table_2.xlsx-Table_S1-Unnamed_152

Genes (12): CEP41, FGF19, GFPT1, IL3RA, IRF4, PFN1, RCBTB1, SMAGP, SNRPD1, WFIKKN1, WNT10B, YBX3
Column: Table_2.xlsx-Table_S1-Unnamed_153

Genes (12): CDR2, FGF2, GNA11, IL4R, IMPA2, INPPL1, LCK, LOXL2, NCF4, PITPNC1, RASSF4, WFDC2
Column: Table_2.xlsx-Table_S1-Unnamed_154

Genes (12): CDC25B, FGF20, GNG7, IL4R, IL5RA, IL6, LDHB, PIK3R1, PKIG, POLE2, RASSF2, RBMS3
Column: Table_2.xlsx-Table_S1-Unnamed_155

Genes (11): CDC14A, CXCR3, FGF21, IL6R, MAPRE1, MEN1, PLA2R1, PLBD1, RARRES1, SKAP2, UMODL1
Column: Table_2.xlsx-Table_S1-Unnamed_156

Genes (12): ALDH2, CD96, FGF22, FLT3LG, GPR15, HSPA5, IGLL1, IL7R, IMP4, PLAUR, RAPH1, TGFB1
Column: Table_2.xlsx-Table_S1-Unnamed_157

Genes (10): CD48, CD6, EMP2, FGF23, GPR18, H2BC12, NPDC1, PF4V1, PLD3, RAP2B
Column: Table_2.xlsx-Table_S1-Unnamed_158

Genes (13): ANXA1, CD5, CR2, CXCR2, FGF3, GPR27, GUK1, IGL, LOC102724971, MMP9, PLG, PSMD2, RAP1A
Column: Table_2.xlsx-Table_S1-Unnamed_159

Genes (11): ANOS1, CD3G, FGF4, GPR35, IL9R, MET, NINJ2, ODC1, PLOD2, RAC2, TXK
Column: Table_2.xlsx-Table_S1-Unnamed_160

Genes (11): CD3E, FGF5, GRK5, IFRD2, INSR, LHFPL2, MPP1, MPP7, PLXNB1, RAB31, TLR4
Column: Table_2.xlsx-Table_S1-Unnamed_161

Genes (11): CD3D, FGF6, GRK6, IFNG, IL7R, KDR, LMNB2, LRRN3, PNN, RAB11FIP1, TCTN1
Column: Table_2.xlsx-Table_S1-Unnamed_162

Genes (11): CD28, DMXL1, FGF7, GRN, LEPR, PLOD2, POLE2, QKI, RFXANK, SPAG11B, ZAP70
Column: Table_2.xlsx-Table_S1-Unnamed_163

Genes (11): A2M, CD247, CEP41, FGF8, KYNU, LGR4, NCEH1, NR3C1, POLR3K, PYGL, RASSF2
Column: Table_2.xlsx-Table_S1-Unnamed_164

Genes (11): CAPZB, CD2, CTSL, FGF9, GRP, LGR5, NME1, PICALM, PIK3C2B, POR, PTTG1
Column: Table_2.xlsx-Table_S1-Unnamed_165

Genes (11): ACTL6A, CCND2, CDC14A, FUBP1, GSPT1, LGR6, NFKB1, PPIH, PTPRE, SH3GLB1, VEGFD
Column: Table_2.xlsx-Table_S1-Unnamed_166

Genes (11): APOBEC3G, CCL5, CDC34, FIGNL2, GYPC, HLA-DRA, IGH, LHCGR, PSMA7, PTPRC, SNPH
Column: Table_2.xlsx-Table_S1-Unnamed_167

Genes (13): CAMK4, CCDC25, FABP6, FLT3LG, GZMH, IFNGR2, IGK, LIFR, NCOA4, NOL4L, PSMC3, PTPN21, SNRPA1
Column: Table_2.xlsx-Table_S1-Unnamed_168

Genes (12): ACOX1, BMF, BUB1B, CBX1, FSHB, GZMA, IFIT3, LTB4R, NOD2, PSMD1, PSMD12, RETREG1
Column: Table_2.xlsx-Table_S1-Unnamed_169

Genes (12): BIN2, FYB1, GAL, GZMB, IFI27, LTB4R2, LYAR, MBL2, MYD88, PRRG1, PSMD14, SETBP1
Column: Table_2.xlsx-Table_S1-Unnamed_170

Genes (12): BEX3, GALP, GZMK, HVCN1, LINS1, LTBR, PFN1, PRPF38B, PSMD2, SAMD9, SFTPA1, SLC22A4
Column: Table_2.xlsx-Table_S1-Unnamed_171

Genes (12): BCL11B, BEX3, CPAP, GAST, GZMM, HUWE1, MC1R, MGME1, PRKAG2, PTPRU, RBP1, RNASE2
Column: Table_2.xlsx-Table_S1-Unnamed_172

Genes (11): BAG3, COTL1, FCRL1, GCG, HSPA6, MC2R, PRIMA1, PTS, SEC14L1, SEM1, TLR2
Column: Table_2.xlsx-Table_S1-Unnamed_173

Genes (11): ACSL1, ATP1A1, GDF1, HCK, HSPA5, MC3R, PLAAT4, PRDX1, PUS10, SLC40A1, SPRYD7
Column: Table_2.xlsx-Table_S1-Unnamed_174

Genes (11): ARL4C, CD180, GDF10, HCLS1, HRK, MC4R, PLAU, PLXNC1, PPP1CC, RBM14, USPL1
Column: Table_2.xlsx-Table_S1-Unnamed_175

Genes (10): ARID3A, GDF11, IL1B, MCHR1, MRPL12, NCKAP1L, PNPO, RBMX, RNF141, UBN1
Column: Table_2.xlsx-Table_S1-Unnamed_176

Genes (11): ADAMTS1, AQP3, CD79A, CFHR2, GDF15, HLA-DRB5, MCHR2, NIBAN1, PAEP, PMP22, REV3L
Column: Table_2.xlsx-Table_S1-Unnamed_177

Genes (11): APOE, GDF2, GLRX3, HHEX, HJV, HLA-DRB1, LY86, MET, PLXNB1, RFC3, RXRA
Column: Table_2.xlsx-Table_S1-Unnamed_178

Genes (11): APBA2, DNAAF9, GDF3, HLA-A, HLA-DRA, MLNR, MUC5AC, PLXDC2, RNASEH2A, TNS3, WSB2
Column: Table_2.xlsx-Table_S1-Unnamed_179

Genes (11): ANXA1, AQP9, CTSS, GDF5, HLA-B, HLA-DQB2, MPL, MRPS16, NUP88, PLTP, RNF138
Column: Table_2.xlsx-Table_S1-Unnamed_180

Genes (11): AKTIP, CDIPT, DCLRE1B, GDF6, HLA-DMA, HLA-DQB1, MTNR1A, OBP2A, PLN, RNF41, TLR7
Column: Table_2.xlsx-Table_S1-Unnamed_181

Genes (11): ADA, GDF7, HLA-DMB, HLA-DQA2, HVCN1, MKKS, MTNR1B, PLEKHF2, PLTP, RPN1, TMEM140
Column: Table_2.xlsx-Table_S1-Unnamed_182

Genes (11): ACVR2B, CPEB4, GDF9, GLUL, HLA-DOA, HLA-DQA1, MX1, NGFR, PLEK, RRM2B, ZNF154
Column: Table_2.xlsx-Table_S1-Unnamed_183

Genes (11): ACTN1, BTLA, GDNF, HLA-DOB, HLA-DPB1, NMBR, NXPH3, PLCG2, RIGI, RUVBL1, SPAG17
Column: Table_2.xlsx-Table_S1-Unnamed_184

Genes (10): AAK1, GH1, HLA-DPA1, IFNL1, MAP2K3, NPR1, PLCB4, RFX5, SATB1, UAP1
Column: Table_2.xlsx-Table_S1-Unnamed_185

Genes (10): COQ2, FMOD, GH2, HLA-DOB, HLA-DPB1, IRF3, NPR3, PLBD1, SCD, ZCCHC7
Column: Table_2.xlsx-Table_S1-Unnamed_186

Genes (9): CPVL, GHRH, HLA-DOA, HLA-DQA1, NR0B1, PLAU, SDC1, SFTPA2, WDHD1
Column: Table_2.xlsx-Table_S1-Unnamed_187

Genes (10): CYTH1, DCBLD2, GHRL, HLA-DMB, HLA-DQB1, HLX, NR0B2, PLA2G2A, SELENBP1, SFTPA2
Column: Table_2.xlsx-Table_S1-Unnamed_188

Genes (10): BTNL9, GIP, HLA-DMA, HLA-DRA, LPA, NR1D1, PKIB, SAR1B, SERPING1, TM9SF2
Column: Table_2.xlsx-Table_S1-Unnamed_189

Genes (10): CD79B, GKN1, H2BC12, HLA-DRB1, LBP, NR1D2, OLIG1, PIK3R5, PSMA7, SFTPB
Column: Table_2.xlsx-Table_S1-Unnamed_190

Genes (10): CD38, GMFB, HHEX, HLA-E, JAZF1, NR1H2, PIK3IP1, PSMC3, RBP4, SLC16A1
Column: Table_2.xlsx-Table_S1-Unnamed_191

Genes (10): COPS6, GMFG, HERPUD1, HLA-G, MARVELD2, NR1H3, PIK3CG, SFTPA1, SLC25A5, SYVN1
Column: Table_2.xlsx-Table_S1-Unnamed_192

Genes (10): CCDC91, DUT, GNRH1, HECW2, HNRNPH2, IFIT3, NOX4, NR1H4, PIK3CD, SLC40A1
Column: Table_2.xlsx-Table_S1-Unnamed_193

Genes (10): BLNK, DCAF12, GNRH2, GUCD1, HSD11B1, LTF, NR1I2, PIK3AP1, PPIH, SLC5A3
Column: Table_2.xlsx-Table_S1-Unnamed_194

Genes (10): BEST1, GPHA2, GSTZ1, HERPUD1, HSPA1B, IFNB1, NR1I3, PHF19, PICALM, SLPI
Column: Table_2.xlsx-Table_S1-Unnamed_195

Genes (10): DNASE1, DTX1, GPHB5, GSAP, HTR5A, NR2C1, PGM5, RBP5, SMS, TPM2
Column: Table_2.xlsx-Table_S1-Unnamed_196

Genes (10): ANK2, FABP7, GPI, GRK3, ICAM2, MCTS1, NR2C2, PFKFB3, RHOBTB2, SMURF2
Column: Table_2.xlsx-Table_S1-Unnamed_197

Genes (10): CXCR5, EIF4EBP1, FABP5, GNA12, GREM1, ICAM3, NPL, NR2E1, PFKFB2, SNRPA
Column: Table_2.xlsx-Table_S1-Unnamed_198

Genes (10): FABP3, GM2A, GREM2, HNRNPR, IRF8, ITM2B, KLF1, NR2E3, PELI1, SNRPA1
Column: Table_2.xlsx-Table_S1-Unnamed_199

Genes (9): FABP2, GLDC, GRN, IFI35, NR2F1, PECAM1, SNRPB, ST6GALNAC2, VPREB3
Column: Table_2.xlsx-Table_S1-Unnamed_200

Genes (10): CHERP, FABP4, FAM216A, GCNT1, GRP, NR2F2, PCSK6, SNRPC, SP110, TLR8
Column: Table_2.xlsx-Table_S1-Unnamed_201

Genes (10): ABHD5, FZD5, GUCA2A, IFNAR2, NR2F6, PCOLCE2, R3HDML, SLC2A1, SNRPD1, TEX30
Column: Table_2.xlsx-Table_S1-Unnamed_202

Genes (10): ABTB1, BPIFA3, CMC2, E2F5, FUBP1, HAMP, IFNG, NR3C1, PBRM1, SNRPE
Column: Table_2.xlsx-Table_S1-Unnamed_203

Genes (9): BPIFB1, CMSS1, FOXP1, GSN, HBEGF, HECW2, NR3C2, PARP9, SQLE
Column: Table_2.xlsx-Table_S1-Unnamed_204

Genes (9): DYNC2I2, FLII, HDGF, IFIT2, KYAT3, NR4A1, OASL, PARP8, SRM
Column: Table_2.xlsx-Table_S1-Unnamed_205

Genes (9): CRABP2, FIG4, HDGFL3, JPT2, MSRA, NR4A2, PARP14, SSR3, TLR10
Column: Table_2.xlsx-Table_S1-Unnamed_206

Genes (9): CRABP1, EMC1, FGD2, GATA6, HGF, LYN, NR4A3, PAQR8, ZNRD2
Column: Table_2.xlsx-Table_S1-Unnamed_207

Genes (9): CENPU, FCRLA, HTN3, IGLL1, NR5A1, PAPLN, RBP7, STK17A, TECPR2
Column: Table_2.xlsx-Table_S1-Unnamed_208

Genes (10): CCDC50, DUOX1, FCRL5, IAPP, IL2RB, NR5A2, NUP58, PAK1, SVIL, UBE2B
Column: Table_2.xlsx-Table_S1-Unnamed_209

Genes (10): FCRL2, HACD2, IFNA1, IL2RG, KAZN, NR6A1, OBP2B, PAG1, TAGLN, TSTD2
Column: Table_2.xlsx-Table_S1-Unnamed_210

Genes (10): BHLHE40, FCRL1, FYRD1, IFNA10, IL6R, MIIP, NRP1, OTULINL, PLCG2, RBP2
Column: Table_2.xlsx-Table_S1-Unnamed_211

Genes (10): ELOC, FCGR2B, IFNA13, IL7, LCN15, MB, MYO1E, NRP2, OSTF1, TFPI2
Column: Table_2.xlsx-Table_S1-Unnamed_212

Genes (9): CETP, CORO1A, FBXO41, FGL2, IFNA14, IL7R, OGFR, OSGEP, TIMP2
Column: Table_2.xlsx-Table_S1-Unnamed_213

Genes (9): CXCR2, FABP12, FBXO10, GRN, IFNA16, OPRD1, OSBPL3, POU2F2, TNFAIP2
Column: Table_2.xlsx-Table_S1-Unnamed_214

Genes (8): AFF3, ARAP3, FABP9, IFNA17, IL9R, OPRK1, OSBPL11, TNFRSF12A
Column: Table_2.xlsx-Table_S1-Unnamed_215

Genes (9): BPIFA1, GM2A, IFNA2, IL10RA, LGALS3, NIBAN3, OAS3, OPRL1, TNFSF12
Column: Table_2.xlsx-Table_S1-Unnamed_216

Genes (9): F5, IFNA21, IL15, LCNL1, OAS2, OPRM1, POU2AF1, TNXB, ZIC2
Column: Table_2.xlsx-Table_S1-Unnamed_217

Genes (9): C8G, EVI5L, FNBP4, HBG1, IFNA4, IL15RA, NTN4, OSMR, TOMM40
Column: Table_2.xlsx-Table_S1-Unnamed_218

Genes (9): EPHX1, IFNA5, IL16, NRIP1, OXTR, SLA, SPAG11A, TP53INP1, UROS
Column: Table_2.xlsx-Table_S1-Unnamed_219

Genes (9): BIRC3, EPB41L2, IFNA6, NPL, PGR, PI15, RGS2, TNFRSF9, TPI1
Column: Table_2.xlsx-Table_S1-Unnamed_220

Genes (9): EGR1, IDO1, IFNA7, NAMPT, NOX1, NPC2, PGRMC2, TPM1, WIPF1
Column: Table_2.xlsx-Table_S1-Unnamed_221

Genes (10): CXCL10, EBF1, IFNA8, IGL, NLN, PLAUR, PMP2, STX6, TPD52, TPM2
Column: Table_2.xlsx-Table_S1-Unnamed_222

Genes (9): APOD, E2F5, IFNB1, IGL, INPP5A, NFATC2, PLXNA1, TRIM22, UBE2L6
Column: Table_2.xlsx-Table_S1-Unnamed_223

Genes (9): CA2, DTX1, IFNE, INPP5D, MS4A1, NFATC1, ORM2, PLXNA2, TUBG1
Column: Table_2.xlsx-Table_S1-Unnamed_224

Genes (8): BCL11A, DRAM2, IFNG, IRF1, ORM1, PLXNA3, SERPING1, UAP1
Column: Table_2.xlsx-Table_S1-Unnamed_225

Genes (9): DMXL1, IFNK, IRF4, NDST1, PLXNA4, SMAD3, TNF, UBE2J1, VMP1
Column: Table_2.xlsx-Table_S1-Unnamed_226

Genes (10): ADAM28, CTSG, DENND5B, IFNW1, IGL, IRF5, MFSD1, NCOA4, PLXNB1, UMPS
Column: Table_2.xlsx-Table_S1-Unnamed_227

Genes (9): DENND4B, DNAJC10, IGF1, IRF6, NCKAP1L, PCK1, PLXNB2, PRTN3, VAMP4
Column: Table_2.xlsx-Table_S1-Unnamed_228

Genes (8): DDR1, IGF2, IRF7, MAPK1, NCF2, PLXNB3, STAT6, VDAC1
Column: Table_2.xlsx-Table_S1-Unnamed_229

Genes (9): DAPP1, HLA-DQB2, IL10, ISG20, MYCN, NCEH1, PLXNC1, PML, WBP2
Column: Table_2.xlsx-Table_S1-Unnamed_230

Genes (9): AEN, CYTH1, IGLL1, IL11, ITGA4, NAIP, PIM1, PLXND1, WDHD1
Column: Table_2.xlsx-Table_S1-Unnamed_231

Genes (9): ABCA1, CYBB, CYSLTR1, IL12A, ITGAM, NADK, PPARA, SPOPL, WSB1
Column: Table_2.xlsx-Table_S1-Unnamed_232

Genes (9): BPIFA2, CYBB, IL12B, ITGB2, MAP3K8, NAAA, PPARD, SIGLEC5, WSB2
Column: Table_2.xlsx-Table_S1-Unnamed_233

Genes (9): BSG, CYB561D2, IL13, ISG20, ITGB7, MYO5A, PIGS, PPARG, WTAP
Column: Table_2.xlsx-Table_S1-Unnamed_234

Genes (9): BCL3, CYB561A3, IL15, ITK, LETMD1, LIMK2, MYO1F, PRLHR, ZNF219
Column: Table_2.xlsx-Table_S1-Unnamed_235

Genes (9): CXCR5, IL16, ISG20L2, JAK2, MTUS1, PRLR, SMC6, TMEM259, ZNF83
Column: Table_2.xlsx-Table_S1-Unnamed_236

Genes (9): ACSS2, CTSZ, EVI2B, IL17A, KIF2A, MTSS1, NOX5, PTAFR, SPIB
Column: Table_2.xlsx-Table_S1-Unnamed_237

Genes (9): ACIN1, CTSH, IL17B, KIR2DL4, MTM1, NOX3, NR1H2, PAK1, PTGDR
Column: Table_2.xlsx-Table_S1-Unnamed_238

Genes (9): CR2, CREG1, DUOX2, IL17C, KLRB1, MTAP, PTGDS, SEL1L3, WDR1
Column: Table_2.xlsx-Table_S1-Unnamed_239

Genes (9): ARMCX3, CR1, FOXP1, IL17D, KLRC1, MSN, PTGER1, TLR3, UBXN6
Column: Table_2.xlsx-Table_S1-Unnamed_240

Genes (9): ART4, CORO2B, IL17F, KLRC3, MRPL19, PTGER2, RHOC, TFRC, TOP2A
Column: Table_2.xlsx-Table_S1-Unnamed_241

Genes (9): ACTL6A, CORO1C, EIF2AK1, HLA-DRB1, IFIH1, IL18, KLRD1, MRC1, PTGER3
Column: Table_2.xlsx-Table_S1-Unnamed_242

Genes (9): ALAS2, CFB, CORO1A, IL19, IRF4, KRTAP5-9, LRP1, MPP1, PTGER4
Column: Table_2.xlsx-Table_S1-Unnamed_243

Genes (9): COPS3, IL1A, LAG3, LGALS9, LMO2, MPDU1, PHF21A, PTGFR, TRIM5
Column: Table_2.xlsx-Table_S1-Unnamed_244

Genes (9): BHLHE40, CNPPD1, COL14A1, IDO1, IL1B, LAIR1, MNDA, PTH1R, UBE2J1
Column: Table_2.xlsx-Table_S1-Unnamed_245

Genes (9): ACTA2, APOC2, CENPN, CNR2, GDF15, IL38, LAIR2, MMP9, PTH2R
Column: Table_2.xlsx-Table_S1-Unnamed_246

Genes (9): CLIC4, FCGR3A, IL36RN, LAMC1, MMP14, NEDD4, RARA, SHMT2, SLC22A17
Column: Table_2.xlsx-Table_S1-Unnamed_247

Genes (9): ADIPOQ, CIITA, IL36A, LCK, MGAT4A, NRIP3, PI3, RARB, RRAS2
Column: Table_2.xlsx-Table_S1-Unnamed_248

Genes (9): CHERP, IL37, LCP1, MFSD1, PGD, RARG, SPRYD7, STAT3, SYK
Column: Table_2.xlsx-Table_S1-Unnamed_249

Genes (9): CHD7, GCNT1, IL36B, LCP2, MFNG, MRTO4, ROBO1, STAT1, TBX19
Column: Table_2.xlsx-Table_S1-Unnamed_250

Genes (9): CEBPB, IFNL2, IL36G, LEPR, MERTK, MIMS2, ROBO2, SIAH2, SYPL1
Column: Table_2.xlsx-Table_S1-Unnamed_251

Genes (9): CDKN2A, FAXDC2, IFITM2, IL1RN, LGALS2, MEOX1, ROBO3, SOCS3, SUN2
Column: Table_2.xlsx-Table_S1-Unnamed_252

Genes (9): CDCA7L, COL16A1, IL2, LGALS9, MEF2C, MMP11, RORA, SEMG1, VTA1
Column: Table_2.xlsx-Table_S1-Unnamed_253

Genes (9): CD86, FAM167A, IL20, LMO2, MEF2A, MME, RORB, SNX2, TNFSF10
Column: Table_2.xlsx-Table_S1-Unnamed_254

Genes (9): CCL20, CD83, HLA-DQA1, IL21, LOXL2, ME2, RAB9A, RORC, TPRKB
Column: Table_2.xlsx-Table_S1-Unnamed_255

Genes (9): AMFR, CD79B, COQ2, IL22, IRAG2, ME1, RXFP1, SNX27, SOCS1
Column: Table_2.xlsx-Table_S1-Unnamed_256

Genes (9): CCPG1, CD79A, CHMP2A, IL23A, LRCH4, MCAM, PRICKLE1, RNASEL, RXFP2
Column: Table_2.xlsx-Table_S1-Unnamed_257

Genes (9): CD302, CD74, CMC2, IL24, IRF1, LSP1, MBOAT1, RXFP3, TTC7A
Column: Table_2.xlsx-Table_S1-Unnamed_258

Genes (9): ATOSB, CD72, DEPP1, IL15, IL25, LTB, MBNL1, RXRA, SLC15A2
Column: Table_2.xlsx-Table_S1-Unnamed_259

Genes (9): APOBEC3F, BDH2, CD38, CD74, IL26, KLF1, LY9, MAT2A, RXRB
Column: Table_2.xlsx-Table_S1-Unnamed_260

Genes (8): AOC1, CD180, CD24, IL27, MAPKAPK3, PLAAT4, RXRG, TFEB
Column: Table_2.xlsx-Table_S1-Unnamed_261

Genes (9): CD22, CD83, CHIT1, GASK1B, IFNL2, LY75, MAP3K5, S1PR1, SOD2
Column: Table_2.xlsx-Table_S1-Unnamed_262

Genes (8): ARHGAP24, CD200, CMBL, IFNA1, IFNL3, LYL1, MAP3K1, S1PR2
Column: Table_2.xlsx-Table_S1-Unnamed_263

Genes (8): CD1D, CD40, FBXO41, GMPR, IFNL1, LYN, MAP2K6, SCTR
Column: Table_2.xlsx-Table_S1-Unnamed_264

Genes (8): ATP6V1B2, CD1C, IL3, MANBA, SDC1, SH2D1A, SWAP70, TLR7
Column: Table_2.xlsx-Table_S1-Unnamed_265

Genes (8): BANK1, CD19, IL31, MAF, MAGEB4, NBPF12, PPIA, SDC2
Column: Table_2.xlsx-Table_S1-Unnamed_266

Genes (8): CD180, HFE, IL32, LYN, M6PR, MAL, SDC3, SERPINA1
Column: Table_2.xlsx-Table_S1-Unnamed_267

Genes (9): CCNG2, IL33, L3MBTL4, LYZ, MAN2B1, NCF2, PDLIM7, SDC4, ZYX
Column: Table_2.xlsx-Table_S1-Unnamed_268

Genes (9): CCDC50, IL34, LYN, MAP1B, MXD1, NLRX1, PDIA4, PRCP, SORT1
Column: Table_2.xlsx-Table_S1-Unnamed_269

Genes (9): ATP6V0B, C11orf24, DCBLD2, DNAH11, IL4, LY86, MAP4, PGC, SSTR1
Column: Table_2.xlsx-Table_S1-Unnamed_270

Genes (9): ACSL3, BCL6, BTNL9, GRAMD1C, IL5, LTBR, MATK, SSTR2, VEGFA
Column: Table_2.xlsx-Table_S1-Unnamed_271

Genes (9): BTLA, FARSA, GUCD1, IKBKE, IL1RN, IL6, LST1, MBP, SSTR5
Column: Table_2.xlsx-Table_S1-Unnamed_272

Genes (7): BTK, IL6ST, ISG15, KLHL12, LRRFIP1, MEF2C, TLR1
Column: Table_2.xlsx-Table_S1-Unnamed_273

Genes (7): BSG, DHX58, IL7, LRRC8C, MET, MFNG, TACR1
Column: Table_2.xlsx-Table_S1-Unnamed_274

Genes (8): BRD4, CHP1, CXCL8, GRK3, IRAG2, MICB, TEK, TNFAIP3
Column: Table_2.xlsx-Table_S1-Unnamed_275

Genes (8): BMF, CXCL9, IL9, LARGE2, LRCH1, TFR2, TGFBR1, ZNF599
Column: Table_2.xlsx-Table_S1-Unnamed_276

Genes (8): BLNK, FCN2, INHA, JCHAIN, LPL, MNDA, SOAT1, TGFBR2
Column: Table_2.xlsx-Table_S1-Unnamed_277

Genes (8): BLK, INHBA, LPCAT2, MPP1, MUC4, RUBCNL, SEC24A, TGFBR3
Column: Table_2.xlsx-Table_S1-Unnamed_278

Genes (8): BIRC3, F2R, GCA, INHBB, JADE3, LPAR6, MRC1, THRA
Column: Table_2.xlsx-Table_S1-Unnamed_279

Genes (8): BCL7A, ELN, INHBC, LMO2, MYO1F, PLPP5, PPP1R18, THRB
Column: Table_2.xlsx-Table_S1-Unnamed_280

Genes (7): BCL11A, FPR1, IL27, INHBE, LMBRD1, MTX1, TIE1
Column: Table_2.xlsx-Table_S1-Unnamed_281

Genes (7): BANK1, INS, LITAF, MAPT, MYD88, RBM7, TNFRSF10A
Column: Table_2.xlsx-Table_S1-Unnamed_282

Genes (7): BACE2, DCLRE1C, INS-IGF2, LIPA, LYZ, MYH10, TNFRSF10B
Column: Table_2.xlsx-Table_S1-Unnamed_283

Genes (7): ATP6V0A1, CCL5, CD40, INSL3, LILRB4, MYO1D, TNFRSF10C
Column: Table_2.xlsx-Table_S1-Unnamed_284

Genes (7): ATP5F1B, DOCK5, INSL4, LEP, LHFPL2, MYO6, TNFRSF10D
Column: Table_2.xlsx-Table_S1-Unnamed_285

Genes (7): ATG4A, CNGB3, CYLD, INSL5, LGALS9, MYO7A, TNFRSF11A
Column: Table_2.xlsx-Table_S1-Unnamed_286

Genes (7): ADM, ARHGEF3, INSL6, KLKB1, LDLRAD4, NUBP1, TNFRSF12A
Column: Table_2.xlsx-Table_S1-Unnamed_287

Genes (7): ARHGAP10, CST4, JAG1, LCP2, NELL2, RAB10, TNFRSF13B
Column: Table_2.xlsx-Table_S1-Unnamed_288

Genes (7): APOBEC3B, CSRP1, HPCA, JAG2, LCP1, NF1, TNFRSF13C
Column: Table_2.xlsx-Table_S1-Unnamed_289

Genes (6): ANXA4, LAT2, MAPK14, NFATC3, SH3BGRL3, TNFRSF14
Column: Table_2.xlsx-Table_S1-Unnamed_290

Genes (6): AMFR, JUN, LAPTM5, NFKBIA, TNFRSF17, TPPP2
Column: Table_2.xlsx-Table_S1-Unnamed_291

Genes (7): ALOX5, H3-3A, ITGAV, KITLG, LAP3, NFKBIE, TNFRSF18
Column: Table_2.xlsx-Table_S1-Unnamed_292

Genes (7): AIM2, IRF5, KL, LAIR1, MAPK1, NKG7, TNFRSF19
Column: Table_2.xlsx-Table_S1-Unnamed_293

Genes (7): AFF3, CCR6, LACRT, LACTB, MAD2L1BP, NPAT, TNFRSF1A
Column: Table_2.xlsx-Table_S1-Unnamed_294

Genes (7): ADK, IL12B, KYNU, LECT2, OAZ1, SLC25A39, TNFRSF1B
Column: Table_2.xlsx-Table_S1-Unnamed_295

Genes (7): ADCYAP1, KRR1, LEFTY1, OPHN1, TLR8, TNFRSF21, TSPAN5
Column: Table_2.xlsx-Table_S1-Unnamed_296

Genes (7): ADAM28, CBX4, GNLY, KIF21B, LEFTY2, P2RX5, TNFRSF25
Column: Table_2.xlsx-Table_S1-Unnamed_297

Genes (8): ADAM19, CD81, FARSB, LEP, P2RX7, RESF1, TMCC1, TNFRSF4
Column: Table_2.xlsx-Table_S1-Unnamed_298

Genes (8): ACTA2, DENND11, EIF2AK2, LHB, MMP9, PARN, TNFAIP8, TNFRSF6B
Column: Table_2.xlsx-Table_S1-Unnamed_299

Genes (8): ABCA1, ADGRA2, APOM, LIF, PAX1, RGP1, TNFRSF8, TTR
Column: Table_2.xlsx-Table_S1-Unnamed_300

Genes (8): CACYBP, CELF2, GRAMD1C, H2AZ2, KIAA0040, LRSAM1, PAX5, TNFRSF9
Column: Table_2.xlsx-Table_S1-Unnamed_301

Genes (8): JPT2, KCNMB1, KRT8, LTA, NOD1, PFKFB4, TRHR, UBR5
Column: Table_2.xlsx-Table_S1-Unnamed_302

Genes (8): DNAJC10, HNRNPA2B1, KANSL1L, LTB, MAPK8, NPRL3, PGM3, TSHR
Column: Table_2.xlsx-Table_S1-Unnamed_303

Genes (8): ABCB1, HNRNPR, JDP2, LTBP1, MAPK3, RFX1, TBC1D10C, TUBB3
Column: Table_2.xlsx-Table_S1-Unnamed_304

Genes (8): BST2, CCDC25, ITGB8, KRR1, LTBP2, MCTP2, PHKA1, VDR
Column: Table_2.xlsx-Table_S1-Unnamed_305

Genes (8): BPHL, EIF2AK1, ITGB2, LTBP3, SERPINB9, SRGN, TCTN1, VIPR1
Column: Table_2.xlsx-Table_S1-Unnamed_306

Genes (8): ITGAX, LTBP4, NOP16, PIM1, PLA2G2A, RAP1GAP2, TIMM21, VIPR2
Column: Table_2.xlsx-Table_S1-Unnamed_307

Genes (7): FAM216A, GRN, ITGAM, MDK, PIK3CD, SUMF1, XCR1
Column: Table_2.xlsx-Table_S1-Unnamed_308

Genes (5): AIMP2, EPB42, ITGA6, MIA, PIP4K2A
Column: Table_2.xlsx-Table_S1-Unnamed_309

Genes (6): CD82, ITGA4, LINGO2, MIF, PDGFRA, PKP2
Column: Table_2.xlsx-Table_S1-Unnamed_310

Genes (6): ERLIN1, GNAI1, IRF2, LECT2, MLN, PLCG2
Column: Table_2.xlsx-Table_S1-Unnamed_311

Genes (6): CTSS, EMC1, IQGAP2, MSTN, PLEK, WNT5A
Column: Table_2.xlsx-Table_S1-Unnamed_312

Genes (6): FURIN, IQGAP1, MAP1A, NAMPT, NUP93, PLOD2
Column: Table_2.xlsx-Table_S1-Unnamed_313

Genes (6): ADAR, IL7R, INHBB, KHNYN, NDP, PLSCR1
Column: Table_2.xlsx-Table_S1-Unnamed_314

Genes (6): IL2RG, NENF, PNOC, SERPINB7, TRANK1, TYK2
Column: Table_2.xlsx-Table_S1-Unnamed_315

Genes (6): IL23A, NGF, NOS2, PNLIPRP1, PRUNE2, WT1
Column: Table_2.xlsx-Table_S1-Unnamed_316

Genes (6): ANKRD12, IL18, LILRA2, NMB, POU2AF1, TRAF3
Column: Table_2.xlsx-Table_S1-Unnamed_317

Genes (6): IL13RA1, NODAL, POU2F1, PRSS50, TPT1, VASH1
Column: Table_2.xlsx-Table_S1-Unnamed_318

Genes (5): ESYT2, IL10RA, MOB3A, PPIC, TPM2
Column: Table_2.xlsx-Table_S1-Unnamed_319

Genes (6): IKZF1, NEO1, NPFF, PARP14, PPP1CB, RWDD3
Column: Table_2.xlsx-Table_S1-Unnamed_320

Genes (6): AHNAK, IFNGR1, NPPA, NYNRIN, PPP3CC, ZDHHC18
Column: Table_2.xlsx-Table_S1-Unnamed_321

Genes (6): IFIT1, NCEH1, NPPB, PPP1R3D, PRCP, TLR1
Column: Table_2.xlsx-Table_S1-Unnamed_322

Genes (6): CALCOCO1, CETN3, IFI30, NPPC, PRF1, TK2
Column: Table_2.xlsx-Table_S1-Unnamed_323

Genes (6): IFI16, KCNJ2, NPY, PRDX2, PRKCB, RNF213
Column: Table_2.xlsx-Table_S1-Unnamed_324

Genes (6): ID2, MX2, NRG1, PPM1F, PRKCQ, SH3BP5L
Column: Table_2.xlsx-Table_S1-Unnamed_325

Genes (6): FAM171B, FGF2, ICAM1, MAPK6, NR1H4, NRG2
Column: Table_2.xlsx-Table_S1-Unnamed_326

Genes (5): FGA, ICA1, MAPK9, NRG3, RNPEP
Column: Table_2.xlsx-Table_S1-Unnamed_327

Genes (6): HTR2B, MCTS1, MNDA, NRG4, PSAP, TCF7L2
Column: Table_2.xlsx-Table_S1-Unnamed_328

Genes (6): F2RL1, HSPBAP1, MYADM, NRTN, PSMB8, WDR77
Column: Table_2.xlsx-Table_S1-Unnamed_329

Genes (5): HSD17B11, NTF3, PCSK1, PSMB9, TKFC
Column: Table_2.xlsx-Table_S1-Unnamed_330

Genes (6): APOO, HRCT1, MSR1, NTF4, PSMB10, TFE3
Column: Table_2.xlsx-Table_S1-Unnamed_331

Genes (6): ERRFI1, HPGDS, NFKBIZ, NTS, PTAFR, RAD50
Column: Table_2.xlsx-Table_S1-Unnamed_332

Genes (6): ARID5B, HPCAL1, LMBR1, MEGF9, NUDT6, PTGDS
Column: Table_2.xlsx-Table_S1-Unnamed_333

Genes (6): EPPIN, HLA-DRB4, NUDT15, OGN, PGAM1, PTGER4
Column: Table_2.xlsx-Table_S1-Unnamed_334

Genes (6): GPX1, HLA-DRB1, ISCU, OSGIN1, PTPN1, SRC
Column: Table_2.xlsx-Table_S1-Unnamed_335

Genes (6): HLA-DQB1, MPO, NHP2, OSM, PTPN6, TLR1
Column: Table_2.xlsx-Table_S1-Unnamed_336

Genes (6): ELAVL1, HLA-DQA1, NUP58, OSTN, PTPN7, XPO6
Column: Table_2.xlsx-Table_S1-Unnamed_337

Genes (5): EXOSC8, HLA-DOA, OXT, PTPN12, ROBO3
Column: Table_2.xlsx-Table_S1-Unnamed_338

Genes (5): HLA-DMA, NATD1, NUPR1, PTPRC, SP1
Column: Table_2.xlsx-Table_S1-Unnamed_339

Genes (6): HK2, MRNIP, PDGFA, PTPRCAP, SESN1, SOD1
Column: Table_2.xlsx-Table_S1-Unnamed_340

Genes (6): HIF1A, NUP85, PDF, PDGFB, PTPRF, TMEM121B
Column: Table_2.xlsx-Table_S1-Unnamed_341

Genes (6): ABCD4, CPQ, DLL4, GSDME, HHEX, PDGFC
Column: Table_2.xlsx-Table_S1-Unnamed_342

Genes (6): ACCS, ADGRE2, ECD, HDGFL3, PDGFD, PYCR1
Column: Table_2.xlsx-Table_S1-Unnamed_343

Genes (5): KDM5B, LOC102724813, PDGFRA, PYGB, SLC11A1
Column: Table_2.xlsx-Table_S1-Unnamed_344

Genes (5): DMBT1, HCLS1, PDGFRB, PNRC1, RAB2A
Column: Table_2.xlsx-Table_S1-Unnamed_345

Genes (5): HCK, PDGFRL, RAB11FIP2, RAB3IL1, STING1
Column: Table_2.xlsx-Table_S1-Unnamed_346

Genes (6): HACD1, PDYN, RAC1, RPP40, SKIC2, SQOR
Column: Table_2.xlsx-Table_S1-Unnamed_347

Genes (5): MACROH2A1, PENK, RAC2, SEMG2, VTA1
Column: Table_2.xlsx-Table_S1-Unnamed_348

Genes (5): H2AZ2, LTA, MSMO1, PF4, PLAAT4
Column: Table_2.xlsx-Table_S1-Unnamed_349

Genes (5): DES, GSDME, NPTN, PF4V1, RASA2
Column: Table_2.xlsx-Table_S1-Unnamed_350

Genes (5): DCK, GSAP, PDZRN3, PGF, RELB
Column: Table_2.xlsx-Table_S1-Unnamed_351

Genes (5): DAXX, GRK3, PLAU, RFX5, SESN2
Column: Table_2.xlsx-Table_S1-Unnamed_352

Genes (5): GRB2, PMCH, RGS10, TNFRSF10A, TRA2B
Column: Table_2.xlsx-Table_S1-Unnamed_353

Genes (5): GPX1, PNOC, RGS13, SRSF2, TNFRSF10B
Column: Table_2.xlsx-Table_S1-Unnamed_354

Genes (5): EED, GPSM3, POMC, RNASE6, SLC35E2B
Column: Table_2.xlsx-Table_S1-Unnamed_355

Genes (5): CCL4, GPR34, PPBP, RPL23A, SMC2
Column: Table_2.xlsx-Table_S1-Unnamed_356

Genes (5): APOBEC3H, GNPTAB, PLK4, PPY, RPS6KA3
Column: Table_2.xlsx-Table_S1-Unnamed_359

Genes (5): ELOC, GNA13, PRL, RPS28, TMPRSS6
Column: Table_2.xlsx-Table_S1-Unnamed_360

Genes (5): DYNLT1, GLUL, PRLH, RTN2, SPINK5
Column: Table_2.xlsx-Table_S1-Unnamed_361

Genes (5): GLUD1, MARCO, MSMO1, PROK1, TIMM50
Column: Table_2.xlsx-Table_S1-Unnamed_362

Genes (5): BECN1, GLRX, PROK2, SCP2, TSC22D1
Column: Table_2.xlsx-Table_S1-Unnamed_363

Genes (5): CCL2, GLIPR1, PSPN, TNFSF11, TUBA4A
Column: Table_2.xlsx-Table_S1-Unnamed_364

Genes (5): CCL5, GLA, GLRX3, KNG1, PTH
Column: Table_2.xlsx-Table_S1-Unnamed_365

Genes (5): CCL8, CMPK1, CSK, GJB2, PTH2
Column: Table_2.xlsx-Table_S1-Unnamed_366

Genes (5): CCL13, EZR, GIMAP4, KLRK1, PTHLH
Column: Table_2.xlsx-Table_S1-Unnamed_367

Genes (5): CCL18, GIMAP2, KCNH2, PTN, ZNF106
Column: Table_2.xlsx-Table_S1-Unnamed_368

Genes (5): CCL19, GFRA3, JUND, PYY, ZBTB17
Column: Table_2.xlsx-Table_S1-Unnamed_369

Genes (5): CCL23, GFPT2, JAK1, QRFP, ZKSCAN1
Column: Table_2.xlsx-Table_S1-Unnamed_370

Paper: PMC8503558 (part 3 of 3)
